Paper: PMC6855629 (part 1 of 4)
Gene lists read by software from the paper's tables and supplementary files (Rummagene). Names were converted to human gene symbols, whatever the organism studied; row order is not kept.

Column: pone.0225186.s009.xlsx-Sheet1-DEGs_downregulated_in_HEK293_MEIS1_KO
Caption: DEGs HEK293.(XLSX)  Click here for additional data file
Genes (2077): H1-1, MPDU1, DHX16, HTATSF1, YWHAZ, PES1, DYNC1LI1, TNIP1, WDR75, NDOR1, WDCP, CERS6, RBM27, ALG1, BICD2, MCM9, HDGF, PSMD1, CCDC24, SH2B1, SGTA, SLC29A3, ABCE1, ACTB, DIS3, PABPN1, ZNF814, TSR2, PSMD11, RAB1B, PHF23, CC2D1A, TIGAR, LDHA, U2AF2, PNN, CDK13, LDB1, EMG1, CD59, NOL8, STK36, TMEM184B, TGM1, MRPS5, PLEKHB2, RRP15, HOXA6, PPAN, ST3GAL2, CLINT1, DGKZ, CTSA, ADAT3, ZNF622, SIX4, BRPF1, TXNDC9, ZC2HC1C, MBD3, KIF20A, GDPGP1, PATL1, WASHC2A, YJU2, MBD1, TOLLIP, WDR43, SLC27A4, NEFM, CCDC85B, RBM4, MRPL3, ZNF254, HMOX1, GNL2, SRC, BMAL2, UBE2L3, DGKQ, PRCC, NCKAP5L, SIX1, NHERF1, RIMOC1, IWS1, ATXN7L2, PPP5C, ZNF574, CNTF, TELO2, NOP58, ICE1, ABCF1, SLCO4A1, HNRNPR, LAMB3, SMG9, ZNF346, ARL5A, SMYD2, IRX6, NALF2, PPFIA1, ITGAV, ZNF888, TNIP2, EI24, CBR1, SSTR5, HNRNPH1, OTX2, CRK, TP53RK, CIC, FOXG1, RETREG2, GCDH, GFOD2, IL18BP, ILF3, MON1B, ZNF430, ARPC2, BAG6, DOLK, METAP2, GPR75, YWHAQ, EHD1, RRAD, PSMD7, KRABD3, TLE4, MEN1, KLF10, C12orf43, SPANXD, CTNNB1, SLC12A2, LTV1, F2RL1, SHPK, ZNF74, PRPF40A, TMEM177, ORMDL2, ADAMTS1, SFXN5, KIF14, BLCAP, MCM5, KLHL15, MRM3, HOXA5, FMNL2, TEDC1, GNL3, WDR46, TUBA1C, RPL36AL, RRN3, CYCS, SHISA2, CCNE2, UNG, PSMD6, OSBPL11, DAZAP1, TIPARP, TRABD, PASK, RAB31, ANLN, FJX1, GOLGA4, ZNF746, PER2, FAHD1, ASF1B, KCTD12, PML, FOXO3B, FAM222A, NIBAN2, DUSP5, TMEM214, RAB8A, ANKAR, MGAT4B, GATD1, FERMT1, USP4, TMEM109, USB1, WDR77, POP1, TAC1, TNFAIP3, MRPS12, SLC25A11, HOXA10, SPANXN3, MRPL19, HOXA1, PCDH7, WHAMM, TLCD3A, FOXC1, ZNF589, MCAT, IL6R, MINAR1, RNF8, HNRNPM, TOR1AIP2, MZF1, HS6ST1, NPM1, AIFM2, UMPS, SNRNP70, CEP76, ATF5, MAPKAPK2, SLC25A39, MSH6, SHB, DMPK, ACAT2, ELOC, RTL10, RABGGTA, SNTB2, IRF2BP1, DDN, ZNF286A, ARHGEF11, FBXO33, RNPS1, ATXN7L3, RINT1, NAPA, PIM2, NELFB, KCTD17, GADD45GIP1, UAP1, MYH9, EOMES, FDXACB1, CLDN15, MED29, WDR3, SMCR8, SNRPF, NAGPA, KLF5, TRMT44, C2CD4A, NCKIPSD, EMC10, DLX2, ALYREF, TFB2M, CNOT3, DUSP4, TUBG1, OSBPL10, GCNA, SFSWAP, HMGXB3, E2F4, XRCC5, CENPX, MRPS2, MTA2, TRMT10C, FGFBP1, WFS1, BRICD5, HSPA14, CEP43, MCOLN1, CSRNP1, STARD7, XPO6, RTCB, YOD1, FKBP15, ZCCHC12, ZNF143, AP5M1, CTSD, KCMF1, FGD1, HGH1, CCT4, KCNAB3, SOX2, DNAJB1, TSR1, ROCK2, SNAPC4, NAA60, FARP2, PSMA3, NR1H3, C20orf204, MTPAP, HSPA8, DHCR24, SLC6A8, MRPL51, RNF20, DDTL, EPB41L4B, SETD6, EIF4G2, HNRNPUL1, CETN2, ARID4B, RRM1, GAN, STX1A, RBM19, ICOSLG, NBN, QRICH1, RNF126, EWSR1, PELI3, FBXW9, PABPC4, HEXIM1, SKIDA1, SP9, CBFB, IP6K1, GEMIN5, VDAC3, SAMD15, CCDC142, SFXN2, HNRNPDL, LONP2, DUSP18, UBXN8, FER, SACK1H, PPP1R12C, TJP1, MYBBP1A, IMP4, GALR2, SERTAD1, GMIP, CACUL1, PER1, HYAL2, PRMT3, ARHGAP8, CAMSAP2, FHIP2B, RNF10, NF2, DHRS2, AMER1, DHX37, SEMA4F, CHTF18, ZCCHC2, RRP12, BAHD1, FASTKD1, CASP7, PARP1, CIZ1, NACC1, WDR90, SFT2D2, ETV1, ACTR1A, SLC41A2, RFPL4A, LBX1, SACK1B, LMNB2, NR6A1, SMPD4, TCF19, RBM38, FABP5, KLHL42, DDX3X, PMM2, SHQ1, HSPA1B, EEF1E1, MSL1, VASN, LSM12, INF2, UTP14A, CSTB, FOSL2, SP110, PLK3, HOXB6, ATP6V0D1, BRD9, NAA10, GORASP2, SLC25A19, CDCA5, ALKBH5, BMI1, POLR3K, GPD2, TRIM28, DOHH, PRR5, VGF, TRIM56, PSG4, CORO7, ZNF267, POLM, HEATR3, CDC42EP2, LGALS1, ETV4, PEDS1, PCSK7, IDE, RND1, DPH2, CRTC2, GNA11, ABCB9, CHERP, NLE1, DLX1, AFG2B, HSPBP1, ERF, EMILIN1, ZMYND10, UPRT, PRPF19, AP5B1, BAMBI, STS, SPAG1, ZFYVE21, ARHGAP11A, FBXW5, STXBP5, EFNB2, PLEKHA3, EXOC5, JMJD7, PLEKHO2, FXN, LRRC14, METTL1, FUBP1, FBRSL1, MRPL35, SKIC2, CASKIN2, DIDO1, DESI1, CENPI, DHX38, MAK16, TRIM11, ZNF761, SETD1A, CHAF1A, SPTY2D1, WDR1, ARMC5, MFSD12, TYW3, CD101, CLU, DLAT, ZSWIM8, UBR7, ERCC6L, FOXM1, TOMM34, BICDL1, CCNA1, CHMP1A, KIAA0930, UBALD1, RBM3, PSMD2, VPS18, BAX, LZTR1, RPP14, QTRT1, POLR3B, SLC6A6, LLPH, HNRNPA2B1, GUCD1, TBC1D10B, CCT6A, ACTR3C, TMEM102, MAIP1, MCL1, SGO2, PKMYT1, GPX1, GORASP1, DNLZ, ATP5MC3, MAP7D1, SMG6, CARD11, ZNF653, ANAPC1, LRPAP1, YWHAH, GOLGA3, MYPOP, MLKL, TSFM, AGO1, TMSB10, CLPB, MORC3, TAF5L, GLB1L2, ZNF765, UTP20, SLC35A4, ACTN4, USP38, RPS6KA4, DSEL, PNO1, PRDM4, TEX10, TTPAL, ZNF35, HNRNPAB, CARD9, BUB1, SUMO4, RHBDL1, LIME1, NUP85, SCAMP3, AP2M1, MED25, KIF23, ASTE1, ACTR8, ZNF576, LMNB1, CAP1, RBM28, RITA1, TOPORS, ARHGAP1, AP4E1, SLC38A7, RRP1B, CAVIN1, NR2F6, ANKLE1, TUBA1B, PPP2R1A, GBA2, PTPN1, VMA12, TP53BP2, SIRAL1, RAP2B, ZMPSTE24, LBHD1, BCOR, GLRX3, RIPK1, DAPK3, VIPR1, ARFGAP1, GPR3, PTGER2, DEGS1, SPDL1, FURIN, PPP1R37, MSRB1, AMPD2, PRP4K, KLF16, KANK2, GMFB, C19orf47, MSH2, INCENP, CYB5B, TCF20, POLR1A, SART1, COPS9, TEX261, JUN, FAM120A, SLC26A6, CNP, SPAG5, KPNA2, C19orf53, TXNDC17, RASSF7, SLC35C1, CRABP1, CABLES1, STK17A, LCMT2, GIPC1, CAMKK1, ZC3H7B, EFR3B, XKR8, GATAD2A, ZIC5, GBA1, DNAJC6, PAK4, IER2, ZC3H18, UBE2G2, SRSF7, WDR62, ATP5MK, MED24, GPER1, HAUS2, TOE1, SNAPC2, TJP2, KLHL18, SMARCA4, ORC1, BAZ1A, SHROOM1, CDC25A, NUDC, CDIPT, AGFG2, MAZ, RSRC2, TASOR2, ZW10, CCNF, PKM, SRPK1, FEM1A, DPP3, APEX1, AKT2, MAPK1IP1L, TOMM40, CLCN2, SCAMP2, UCHL1, CENPB, TRIM27, NOP56, MB21D2, CHGA, TIMP1, HCFC1, CLP1, POLR2F, ARC, WIZ, RRP1, SRSF5, FERRY3, MFSD1, TTLL12, DIP2B, EZR, EIF2B2, LUZP1, RHPN2, ZNF276, ELOF1, EID3, EIF2B5, SPOUT1, GSK3A, TIAM1, CENPE, RCC1, SMURF1, C2orf69, GTPBP4, MOCS2, GLS, POLG, CCND1, POR, PDXDC1, TBK1, LSG1, TTC38, ABHD5, ZNF579, ABRACL, PPP1R10, SLC36A1, PRPF4, ETV5, NOP2, ELOVL1, DDX51, NUP188, TRIM41, COA7, TMEM86B, FZD8, TRIM26, DHX29, MFN2, SNAP47, STIMATE, TSLIG3A, HOXD10, DRG2, DCAF15, RND3, FAM53B, SREK1, FRMD6, DNAJC11, RABIF, RAE1, PPP2R1B, TAX1BP3, KRTAP21-2, INA, ACTBL2, ZBTB24, MPV17L2, ZNF503, MTHFS, KLHL26, RNF4, ZNF282, ITGB1BP1, IFFO2, ZNF121, EMC8, CAND1, IGF2, RPAP3, GAR1, PHTF1, EYA3, MRPL1, YTHDF2, NOP14, TXNL4B, DYNLL1, TEX14, SRXN1, YRDC, SETX, DNAJA1, NUDT19, ISG20L2, TRAPPC14, RAPGEF6, CDCA2, TNPO1, KIF20B, PITX1, BRMS1, HMGN2, CCR4, SLC6A17, RASD1, NUP50, LRRC58, LIG4, PARN, PSMB5, COX20, KCTD9, LARP7, GRSF1, USP7, FBXL6, RELA, DNAAF2, CDC20, BLTP2, YBX1, BCAR1, RUNDC1, OTUD5, BBS1, ESS2, MED26, PPP4R1, CCT7, LIMD1, IER3, UTP15, MBNL1, SRSF6, MED27, MGAT1, EBNA1BP2, PRPF38A, ITSN1, PNPLA2, RBM12, DNAJC30, DDB1, GTPBP6, TRMO, CSDE1, SKI, UBA1, GPR137, PLXNA3, DYRK2, CXXC1, ZNF845, NCBP1, NCLN, TAF1D, TRAF2, MED22, MAP3K11, RCC2, GIGYF2, LETM1, C9orf78, TUBB3, TXLNA, MAT2A, ZNF324, SLC41A1, EMB, SACK1D, EIF5A, KIF1C, AKAP8, PGM2, PERP, NUP93, C19orf25, TOMM40L, ANAPC15, ZNF616, LYAR, REXO4, USP17L2, FLNA, NSMF, RNF40, TBC1D13, PI4K2A, MED15, VDR, TAF13, SGK1, UBE3C, DOT1L, GATA6, CLASRP, BRD2, RNF168, MRTO4, B4GALT5, TRMT61A, ELOA, MROH6, THOC2, MRTFA, NIP7, SRSF1, NXF1, MYH14, ARF3, CLPTM1, REEP3, FGFRL1, COPB2, NELFCD, EIF4G1, RTF1, MIGA2, TRMT2A, ZDHHC5, JMJD6, TAOK2, LAP3, MRPL27, PDF, CSE1L, MYO9B, LRFN4, FASTKD2, B3GALT4, TAP2, NAA30, SNRPD3, UBAP2L, AIMP2, AKT1S1, STAT1, USP15, ANKLE2, FAM89B, SNX8, NKX2-5, PCNT, FZD5, ALDOA, METTL8, RBM47, EIF3A, SMYD5, CTDP1, MAP3K9, ZC3H4, NOCT, MMP1, CITED2, POLR2C, PSMD3, HOXD13, RARA, FHOD1, DDX46, RFK, FOSL1, CPA4, TACC3, CDV3, ING1, RANBP3, RTN4R, ANKRD39, AP2A1, SRFBP1, SYAP1, FLVCR1, SRF, GABPA, PISD, OGFR, KLHL13, MLXIP, POLR1B, STX3, HMOX2, PEBP1, PPM1F, BEND3, ZNF587B, PHETA1, GBF1, RAB35, ARHGEF18, FAM3C, RABEP2, EIF3B, SMG5, RHOV, CHUK, MRPL28, CARNMT1, PGAM1, ZNF207, ABCB10, KPNA6, RRP36, LYPD1, CD2AP, RARS1, TLE3, HSPA4L, SPATA33, PPARD, MARK2, FAM91A1, STK10, CERS1, PHAF1, PRPS1, EIF5A2, SYK, ACTRT3, LARS2, KRI1, CS, RBM10, MAPK7, NASP, PHRF1, SPOPL, ASB6, LTB4R, BYSL, ACLY, AP1M1, SIK1, SPANXC, ARRDC1, DYRK1A, LPCAT1, IFNAR1, NAT10, ENC1, ARFRP1, CFL1, DDA1, TBC1D2B, GYS1, INTS5, PCGF3, SAFB, KIFC1, LYPLA2, ELK1, EIF2S1, CTTN, SLC9A1, LRFN3, IBA57, NDRG1, SLC61A1, LRRC8A, PELO, BRIX1, GCLM, AAR2, NACC2, ETF1, GLUL, EPS8L1, GNB4, CCDC97, URB1, TAF5, RSL1D1, PHLPP2, DHX9, SCARB1, QTRT2, FZR1, GRHL1, GIT1, WT1, FASTKD5, CA2, ZNF200, DNTTIP2, NOL11, ZNF75A, BCLAF1, PPID, SLC25A51, SLC4A11, UTP3, AURKA, H4C8, UHMK1, CALML4, RDH10, ZNF100, VMA21, RRBP1, RHOT2, PIEZO1, DAZAP2, PGAM5, GLTP, HNRNPA1, SPATA2L, CLN6, TCERG1, NCBP2, CTPS1, GAPVD1, CILP2, HGS, REPIN1, CYB561A3, MREG, APEX2, LFNG, CAPN15, SEC16A, MSX2, ZYX, RBM25, ELL, ATP1B1, DGCR8, CLUH, KMT5A, DDX56, PYCR3, EID2, TPI1, TICRR, SAP130, MNMIP1, PGAP6, TSPYL1, FIZ1, RECQL, EFHD2, WDR6, SAPCD2, BAIAP2, KLHL25, BCL2L12, SKP1, BCL2L2-PABPN1, NEURL4, CEBPZ, DICER1, RBM14, MAP3K6, VCL, PIP4K2C, STEEP1, MECOM, RPP38, USP17L7, POLR3G, CFAP119, TOB2, ZNF771, AARS2, SPACA6, POGK, ATG9A, ZNF101, P2RY11, RAB27B, WARS2, NRROS, PTGR3, RNF34, CCND3, COL11A2, TENT4B, CLPTM1L, HRAS, AGPS, G3BP1, FKBP4, APOE, ACIN1, GSPT2, PIAS4, SIPA1L3, GTF3C6, DDX54, EXOSC3, PSME3, API5, SEH1L, CARM1, SEC23IP, TMF1, DHX34, MCM4, OLIG2, SLC66A1, MAPRE2, CALM3, TNRC6A, MFHAS1, TALDO1, PTMA, TATDN2, GNB3, GPS2, PA2G4, MICAL3, S100A2, POLR1G, MOGS, RDH13, CBX3, CROT, BCR, PRDM15, MAP3K14, TCF3, RPA4, PRR13, ESYT1, ZNF668, ZSCAN5A, EME2, MACROH2A1, SZRD1, DMWD, FAAP20, RMC1, SLC52A2, GAL, JPT2, DDX23, SMIM12, FAAP24, HIP1R, L3MBTL2, CCDC137, PTAFR, PEX26, DHX15, EIF4E2, SLC39A7, ZNF142, HNRNPA1L3, HUS1, PPAT, MIDN, PFAS, TMT1B, RO60, ZNF628, TST, SLC25A22, IGSF9, TIMCC, POFUT4, RINL, EIF4A1, AKIRIN1, CAPRIN1, CDC6, TBX2, TTF1, STIP1, LANCL2, CSNK1G2, MXD1, WDR33, TPM3, TANGO2, CHML, SMIM47, CBX6, AP5S1, KBTBD8, HSPD1, NOC2L, NKRF, KDM2B, PLK1, ZNF778, BAG1, DEDD2, RAI14, WDR81, FTSJ3, TCOF1, GNPNAT1, CDCP1, PHAX, KNSTRN, MED17, NCOA5, DMRT1, MED11, SLC30A1, HSPH1, RPS26, KLHL21, ACTN1, CDCA3, PSMB2, TNIK, PHF19, IPO4, ICMT, RRP9, SLC25A32, CD320, IMPA1, PPARGC1B, TOP3B, ZBED1, MRPS25, UNKL, NSDHL, RHOG, SBNO2, RALBP1, GPRIN1, SNX5, SERPINB2, GPATCH4, UNC119, NUP62, HNRNPU, BAG3, PCNX3, B4GALNT3, BRD4, LRRC41, ATRIP, TOMM22, HNRNPH2, PTDSS1, BAG2, SNX22, SH3GL1, KNOP1, RAB5C, SAP30, FBXO28, STIL, NFKBIB, RSKR, ATP6V1D, NT5C2, TUBB4B, LBH, RBM39, DDX21, DAG1, GINS4, SF3B1, SLC1A3, DEF8, HNRNPF, TWF1, THADA, SLC16A13, ZNF526, PRKAR1B, PEPD, PRICKLE3, MOB2, DNAJB6, BRCC3, ISM1, PPP1R11, TTC27, RRM2, IMPDH1, KDM2A, CCL7, SLC10A3, RBM45, SPATS2L, PUS7, HAL, PIK3R4, ALDH4A1, ALS2, SEPHS1, MICA, UBQLN4, PGBD5, PCYT1B, TFPI2, DOK3, IQCE, MAVS, METTL3, GOSR2, ITGB1BP2, NOC4L, SCAF1, MAP1A, MEPCE, VANGL1, MT2A, CARD6, TNFRSF12A, DHCR7, CCAR2, HOXA13, TNC, ZNF689, MAP3K3, BCCIP, CD151, ABHD15, CCDC124, SF3A2, PDE3B, PDLIM7, TXNRD1, SAFB2, ARPC5L, BMS1, SERPINB8, E2F7, FEN1, MPHOSPH10, JOSD2, ZNF710, SLC25A44, FGFBP3, DEXI, ERVK3-1, SLC2A1, RAD23B, ATP1A1, NUCLEOLIN, REXO1, R3HCC1, RELT, KCTD5, TTC1, DPP9, CLOCK, CIPC, ZFP91, SYTL5, TRAPPC2L, KHSRP, MED21, HDGFL2, ID1, GALNT10, PDAP1, AHR, CHPF2, GEMIN4, IPO13, ECHDC1, PPP1R13B, KNL1, USF2, TNPO2, HSP90AA1, ALDH1B1, ZBTB7A, B3GALT6, GLRX2, NEU1, GADD45G, CARD10, PHKG2, ATP5PF, RIC8A, BZW1, WSB2, SERBP1, SMPD1, BMP2, LDLRAP1, PIGG, C19orf44, RNF227, SCFD2, EXOSC4, MARCKSL1, SFPQ, URB2, CPNE3, VCP, CCDC8, GPD1, CHORDC1, RPP30, KCTD21, MFSD2A, ZNF431, ZFR, TRIM52, ACTG1, NAA40, GEMIN6, RTKN, SLCO5A1, PANX1, UNK, ARMC6, PCYT2, CDK12, SEPTIN9, SLC35F2, SFN, SH2D4A, YKT6, EN2, HOXA9, TPRN, HOXD9, BORCS8, GTPBP3, CRY1, MAP2K4, NOP16, FBXL19, LSS, ALG8, SLIRP, RNASEH2C, WDR4, HSPA4, DDX31, GINS3, EGLN2, MAP6D1, PC, ZBTB18, CHD8, DDX18, USP16, USP36, MAPK1, BROX, NR2F1, POLH, IRF9, POLR3E, FAM219A, IER5, CLSPN, RANGAP1, NFRKB, IRGQ, HSP90AB1, WASHC2C, CDK2AP1, ZNF787, ZNF598, MYO10, SLC19A1, ZNF708, ADRM1, ADM, SPR, ELL3, P2RY2, ITPK1, SPRED1, PHLDA2, MPP3, AP1B1, SELENOW, ATMIN, DUSP7, INTS7, VAC14, POLR3H, PINX1, MLLT1, PLXNA2, RRS1, KIFBP, IRAK1, FIRRM, LUC7L2, ZNHIT2, SLC5A6, HEATR1, SCLY, FOXD4L1, ULBP3, OTUD6B, CSK, CELF1, ZBTB9, SLC2A6, HMGB1, RRP7A, UPF1, LRRC4, SNRPB2, ZBTB2, PUS1, DDX19A, ZNF551, CTC1, DNMT1, CEMIP2, NOLC1, ZC3H15, JUNB, ZIC2, EIF5, MANEAL, NAE1, ANKRD13B, SNAI1, ZNRD2, NAA15, ZNF324B, NOL9, CSKMT, NAP1L4, ATP2B1, SLC7A6, SS18, MYD88, C6orf47, COIL, ELMO3, AMMECR1, PRPF31, UFSP1, FBXL14, ARL14, SRM, INTS6, GNPDA1, PVR, ERVMER34-1, AP1S3, GATA2, RAVER1, GTF2F1, TFIP11, AMH, ENTPD7, KCNK5, CACNG8, TP53BP1, DCAF1, DOP1B, IFT54, SRRT, ATP6V0E1, ARFGAP2, SPRTN, APOBEC3B, GTSE1, USF1, CASP8, MAEA, TRMT6, TUBB6, TAF1C, AGFG1, RAPGEF2, NOL6, BNC1, MCRS1, KLC2, EIF1AD, UBAP1L, GATA4, OPA3, SLC1A5, GPATCH3, RNF43, MRPL46, COPRS, MARS2, POLR2E, UFC1, NUP98, NUBP1, PCLAF, TUBB, PON2, TMEM138, DNAJC9, TRA2B, ATP6V1C1, CHMP4B, SCRIB, FAIM, CHST4, BRD7, DNAJC5, HIF1A, PDCD11, AP5Z1, BRI3BP, URM1, GNAI2, SMAD7, RFWD3, PRPF3, DDX20, CNOT11, UTP25, DVL1, CCDC32, TCP1, ZWINT, PLK2, SF3B3, ZC3H12A, GNL3L, EXOC6, MON1A, RNF31, MMP10, DBI, FTL, SAMD4B, E2F8, DLGAP5, ZNF799, INTS15, NUMA1, CTNS, SSB, RABL2B, SMAD6, CYREN, MAFK, ENAH, EXOSC10, TRIM21, PILRB, YJEFN3, SRRD, ATP13A1, SH2D3A, GPN2, KLHL11, EPHX4, CCN2, BTBD1, ZMYND11, LRWD1, NAB2, HYCC2, ZNF786, HOXA2, ADI1, SLC25A10, ABHD17A, IRS4, NFKBID, EIF4E, MAML1, FANCA, TRIB1, FOXD4, CCDC86, ORC6, CTU1, NPLOC4, PSMD12, ZNF174, KLF4, SH3BGRL3, ANXA2, IER5L, HOXD11, CC2D1B, MED6, KTN1, BAK1, NPTX2, DDX39A, SLC16A1, CFAP44, VDAC1, WDR55, TBX3, DMAC2, SUPT5H, PFN1, SPRYD4, PAF1, UBTF, HSPE1, CEP170B, C1orf216, LARP4B, ZDHHC16, GADD45B, POLR2L, CUL1, DHX30, BRAT1, CACTIN, TEAD4, AMD1, CARHSP1, C11orf24, TMEM70, PWP1, ATG14, RAB21, H1-3, IPPK, CDC37, AP3D1, ZNF485, LRRC8E, ETS2, ZNF165, TRMU, DYNLL2, GLMN, ALDH1A2, PRDX1, CMPK1, CCT2, GSPT1, ZNF234, CORO1A, MAFF, CHMP7, CHD4, SURF6, FAM174C, NRARP, RBM41, NCDN, EHD4, FBH1, ZGPAT, JMJD4, GAK, CRCP, MEIS2, NAA50, SQSTM1, VTI1A, RPUSD1, NFKB1, GJA1, ZNF480, MMP13, HSPA1L, SOX13, ITFG2, TIMM13, IMP3, PGP, ARHGDIA, EGLN1, DSP, ETNK1, RUNX1, CCAR1, CHKA, COX17, COMMD4, CAMSAP3, ELAC2, PYGM, STK35, LIN28B, FAM174B, EDRF1, ANKRD52, PNP, PSMD8, RIPK4, POLR2B, NPR2, ZNF317, TRMT1, RPUSD4, XPO1, SRSF9, HARS1, RAB36, KIF3B, INPP5E, TGFBRAP1, PSMC3IP, MAP1S, FASN, MBOAT7, MRPL53, UBN1, MLLT3, POLE4, ASF1A, ZDHHC18, CDC42, ZNF512B, PTBP1, TUSC2, MTMR1, PRMT2IP, ZNF112, SLMAP, SLC38A12, ACTL8, SFXN1, ENO1, TMEM192, GCH1, EDC4, ZSWIM6, LRRC45, SLC35F6, LAMP1, SUMO3, GTF3C1, DUSP3, HK1, DNAJC2, POP4, CCDC85C, ABCF2, PPIF, SNRNP25, TUBB2A, SPHK2, MCRIP2, EXOC7, DDX24, NUDT16L1, TRUB2, FOXD1, ATAD3B, DONSON, AP4B1, UBXN2A, EARS2, SRSF4, PRRG2, SCO1, MIP, SLC12A9, ATP1B3, SPRED2, ASPM, STAU1, MICALL2, NSUN2, HSPA1A, PDE12, PTGFRN, ZCCHC17, TUFT1, TBC1D24, TRIM8, GDF11, PITRM1, NEU3, LTO1, TSEN54, PELP1, CLCN7, PCDH17, SLTM, SPRING1, PUF60, CTCF, SLC25A13, LSR, HS3ST3B1, NAT1, TRAM2, CCNE1, NDUFAF8, YTHDC1, TWNK, FBXL18, HNRNPL, KIAA2013, RPAP1, LDLR, TRIP13, MT1X, ZNF483, PPRC1, E4F1, FAM168B, TREX2, TTLL4, CTNND1, TECR, PPM1G, PPP6R1, PDLIM5, RHBDF2, TMEM201, ATAD3A, CYB5D1, NOL10, ERRFI1, SPRY2, PRR22, GRWD1, DYRK3, CR2, ARSB, RTEL1, TSC22D4, BUB1B, PRKD2, AGMAT, RANBP2, ZC3HAV1, IRX5, TONSL, PRDM10, WDR82, AHSA1, UBE2N, HOXA11, TP73, TDG, HECTD3, RUFY1, INTS8, CHRNA10, GPR50, NCS1, YWHAG, ATR, H2BC18, ODC1, SLC35E3, RPF1, METTL13, PEA15, UPF2, QRSL1, PWP2, ELF4, CALM1, PIK3R3, RNF19B, PBDC1, FAABTP, ITPKC, TNPO3, ZNF335, VPS53, SMU1, KIF18B, ZZEF1, CD2BP2, ATG2A, SCYL1, PLXNA1, PDCL3, TREX1, NSMAF, UTP18, G3BP2, STIM2, OAT, DDX10, SACK1G, AMDHD2, UFD1, SARS2, STK17B, ADM5, KPNB1, IFFO1, DCTPP1, GBE1, RAD18, FRAT2, GATC, CDK11A, DUS3L, GNG5, U2AF1, ZNF468, COX16, NDST1
